Paper: PMC13142917
Gene lists read by software from the paper's tables and supplementary files (Rummagene). Names were converted to human gene symbols, whatever the organism studied; row order is not kept.

Column: v1.xml-Table_3-Antibody
Genes (9): ATG2A, ATG9A, CHMP2A, EGFR, GAPDH, GOLGA2, MAP1LC3B, TSG101, VPS13D
